Paper: PMC7055472
Gene lists read by software from the paper's tables and supplementary files (Rummagene). Names were converted to human gene symbols, whatever the organism studied; row order is not kept.

Column: Table_4.XLS-DEPs_from_PEDV_VS_Control-node1
Caption: proteins related to interferon signaling interacted closely to fulfill their biological functions (Figure 9; **Table S4**)  Click here for additional data file
Genes (79): ACOX1, ACSL3, AK3, ALDH1B1, ALDOB, ANPEP, AOC1, AP1S1, APOA1, APOA4, APOC3, APOE, ASNS, ASS1, CASP1, CASP3, CLCA1, COMT, CPS1, DHX58, EHHADH, EPS8L2, ERAP1, ERAP2, FABP1, FABP2, FABP6, FBP1, GSTK1, GYS1, HERC6, HK3, HMGCL, IDH1, IFIT3, ISG15, ITIH3, ITIH4, LSS, MAOB, MME, MTTP, MX1, MX2, MYO1D, MYO7B, OAT, OLFM4, OTC, PARP3, PDXK, PEPD, PLCB3, PLS1, PTMA, RIGI, RPL11, RPL23, RPL24, RPL34, RPL35A, RPL37A, RPS19, SCIN, SFXN1, SI, SLC25A6, STAT1, TAP1, TAPBP, TFRC, TGM2, TGM3, TIMM13, TUBGCP2, UPP1, VIL1, WARS1, XPNPEP2

Column: Table_4.XLS-DEPs_from_PEDV_VS_Control-node2
Caption: proteins related to interferon signaling interacted closely to fulfill their biological functions (Figure 9; **Table S4**)  Click here for additional data file
Genes (80): ACOX1, ACSL3, ADPRS, ALDH1B1, ALDOB, ANPEP, AOC1, AP1M2, AP1S1, APOA1, APOA4, APOC3, APOE, ASNS, ASS1, BPNT1, CASP1, CASP3, CLCA1, CLCA4, CNDP2, COMT, DHRS1, DHX58, ENPEP, ERAP1, FABP1, FABP6, FBP1, GBA3, GBP2, GK, GNAQ, GRWD1, GSDMB, GSTK1, GYS1, HERC6, HMGCL, HP, IDH1, IFIT3, ISG15, ITIH3, ITIH4, LIPA, MTTP, MX2, MYO1A, MYO6, OAT, OLFM4, OTC, PCK2, PDLIM4, PEPD, PLS1, RIGI, RNASET2, RPL11, RPL23, RPL24, RPL34, RPL35A, RPL37A, RPS19, RPS29, SLC25A6, SLC27A4, SMPDL3B, SPTLC1, STAT1, TAP1, TAPBP, TGM2, TGM3, TUBGCP2, USH1C, WARS1, XPNPEP2

Column: Table_4.XLS-DEPs_from_PEDV_PR_VS_PEDV-node1
Caption: proteins related to interferon signaling interacted closely to fulfill their biological functions (Figure 9; **Table S4**)  Click here for additional data file
Genes (29): ABAT, ACTA2, ATXN10, B2M, DHX58, EIF4G3, FBP1, GLRX, HK3, IFIT3, ISG15, ITGAL, ITGB2, MX1, MX2, NEDD8, OAS1, OAS2, PSMB6, PSMB7, RIGI, RPS25, STAT1, STXBP1, TAP1, TAPBP, TGM3, TUBG2, WARS1

Column: Table_4.XLS-DEPs_from_PEDV_PR_VS_PEDV-node2
Caption: proteins related to interferon signaling interacted closely to fulfill their biological functions (Figure 9; **Table S4**)  Click here for additional data file
Genes (33): ALDOB, ASS1, BCLAF1, DHX58, EIF4G3, ERH, FBP1, GBP2, IFIT3, IPO4, ISG15, ITGB2, KIF11, MTOR, MX2, NEDD8, NELFB, OAS1, OAS2, PLEK, PSMB6, PSMB7, RIGI, RPL36AL, RPS25, SAMHD1, STAT1, STX11, TAP1, TAPBP, TGM3, WARS1, ZBP1

Column: Table_1.XLS-PEDV_VS_Control-Gene_names
Caption: were restored after PR intervention, including 13 downregulated and 16 upregulated proteins (Figure 5; **Table S1**)  Click here for additional data file
Genes (154): ABCB1, ACOX1, ACSL3, ADPRS, AK3, AKR1E2, ALAD, ALDH1B1, ALDOB, ANPEP, AOC1, AP1M2, AP1S1, APOA1, APOA4, APOC3, APOE, ARFGAP2, ASNS, ASS1, ATP5PF, BCL2L15, BPHL, BPNT1, CASP1, CASP3, CDC123, CES1, CES3, CFD, CHCHD2, CKMT1A, CLCA1, CLCA4, CLIC5, CNDP2, CNPY2, COMT, COXFA4, CPS1, CRYL1, DAO, DHRS1, DHRS11, DHX58, EHHADH, ENPEP, EPS8L2, ERAP1, ERAP2, FABP1, FABP2, FABP6, FBP1, GBA3, GBP2, GK, GLOD5, GNAQ, GPS1, GRWD1, GSDMB, GSTK1, GYS1, HACL2, HERC6, HK3, HMGCL, HP, IDH1, IFIT3, ISG15, ITGAL, ITIH3, ITIH4, JPT2, KRT20, LGALS2, LIPA, LSS, MAOB, MME, MPP1, MTTP, MX1, MX2, MYH14, MYO1A, MYO1D, MYO6, MYO7B, MZB1, NAALADL1, NAPG, NAPRT, NIBAN1, NUCKS1, OAT, OLFM4, OTC, PARP3, PCK2, PDLIM4, PDXK, PDZK1, PEPD, PEX19, PLCB3, PLEKHF2, PLIN3, PLS1, PTMA, RIGI, RNASET2, RPL11, RPL23, RPL24, RPL34, RPL35A, RPL37A, RPS19, RPS29, RSAD2, S100A13, S100G, SCIN, SFXN1, SI, SLC25A5, SLC27A4, SMPDL3B, SPTLC1, STAT1, TAP1, TAP2, TAPBP, TBC1D1, TFRC, TGM2, TGM3, THUMPD1, TIMM13, TNXB, TOLLIP, TRIM31, TTC38, TUBGCP2, UPP1, USH1C, VIL1, VPS16, WARS1, WAS, XPNPEP2

Column: Table_1.XLS-PEDV_PR_VS_PEDV-Gene_names
Caption: were restored after PR intervention, including 13 downregulated and 16 upregulated proteins (Figure 5; **Table S1**)  Click here for additional data file
Genes (75): ABAT, ACTA2, ALDOB, ARMH3, ASS1, ATXN10, B2M, BCLAF1, CD209, CDIPT, DHX58, EIF4G3, ENAH, EPN1, ERH, FBP1, FN3KRP, GBP2, GEMIN5, GLRX, GPS1, HK3, IFIT3, IPO4, ISG15, ITGAL, ITGB2, KIF11, KRT18, LAP3, MAT2B, MTOR, MX1, MX2, NEDD8, NELFB, OAS1, OAS2, OLFM4, OSBPL9, PLEK, PMPCA, PMPCB, PRKD2, PSMB6, PSMB7, PTGR2, PTMA, RAB3GAP1, RCN1, RDH11, RELCH, RIGI, RPAP3, RPL36A, RPS25, RSAD2, SAMHD1, SPCS2, STARD10, STAT1, STX11, STXBP1, TANGO2, TAP1, TAP2, TAPBP, TBC1D1, TGM2, TGM3, TRIM31, TUBG2, WARS1, ZBP1, ZC3H15
